Paper: PMC12328211
Source: Rummagene, which extracts columns of genes from supplementary tables. Genes are given as human symbols even where the study used another organism, and not in the table's order.

Column: 41586_2025_9113_MOESM1_ESM.pdf-14-Unnamed_1
Genes (14): PECAM1, ACKR1, CDO1, EHD3, CA4, CLEC14A, ACTA2, FBLN1, GATA3, CXCL13, EPCAM, NPHS1, HIGD1B, GJA5

Column: 41586_2025_9113_MOESM1_ESM.pdf-17-PIP4K2A
Genes (6): CLEC11A, SIAH2, NPL, MSI2, CDK6, MYL4

Column: 41586_2025_9113_MOESM5_ESM.xlsx-Fig_S4a-Tissue
Genes (126): ACTA1, CD79B, TCF21, HMBS, WFDC2, PPP1CA, HIGD1B, PALMD, DLL4, PGAM2, FAM162B, C11orf71, C10orf62, ACTA2, PFN1, ASZ1, ANXA5, NOTCH3, C22orf23, SPIC, KLF4, GATA2, CPN2, PPP1R18, IGFALS, VSNL1, ACTL9, CCL5, SOHLH1, CFAP90, RNASE6, LHX6, HOATZ, C10orf90, LCK, TCF15, CALD1, LIAT1, CR2, SPMIP6, TMEM100, TNMD, LMOD1, TMEM88, LDB2, ANGPTL7, TBX5, BOLL, CA4, TRPC6, PSMB8, HOXB5, PDGFRB, BRDT, CD3E, ZAP70, TSPO2, MKI67, RASIP1, SERPINC1, KCNK3, SH2D2A, SMPX, PODN, MYL1, SPMIP5, SPMIP3, CTTN, C11orf16, TMEM212, TIMP3, CD40LG, C6orf163, GATA1, NFE2, CRIP2, MS4A1, CD5L, MAPK15, VIM, ZC3H11D, DDX4, NKX2-1, SFTPB, COL13A1, CAV1, SPMIP4, MYL9, FGD5, ITGA7, EDNRB, SOX9, ITGA3, RAB25, CCDC39, GYPA, SPAG17, LDLRAD1, RAC2, RELN, WDR64, BCAM, TKT, SOX17, LAMP3, CORO1A, PRM1, IL2RB, KRT8, COL1A1, FERMT3, MASP2, MFAP4, EBF2, MS4A2, C5orf52, PRC1, PODXL, KEL, SLC5A1, CILP, C16orf78, TNFRSF17, GJA5, C11orf65, CSF1R

Column: 41586_2025_9113_MOESM5_ESM.xlsx-Fig_S4b-Tissue
Genes (114): FRMD3, WDR38, FGFR1OP2, EFHD1, HHIP, ASB9, SMPDL3A, SH3YL1, VSIG4, C19orf47, C11orf24, VMO1, CACNA1S, ARSA, ASXL1, MYL4, ALPL, AAMP, SLC16A10, CX3CR1, UBE2L6, PRKCZ, DHX32, RNASE2, FIBIN, FAM110A, CALCOCO2, CCNY, SH2B3, CSRP3, SIAH2, PRMT7, DNASE2, PCK2, ARHGEF7, ZNF467, F8, PSEN2, FUT7, CEP152, HAUS1, ISG20, RAP2A, NKD2, PPP1R16B, POLE3, VIPR1, USE1, GNG7, GFRA1, ATOH8, PIGR, CA3, RUNDC3A, TTC39A, MAGI2, CFAP107, CCDC81, CLEC11A, MND1, SLC6A4, S100A14, CXCL16, UPF3B, KCNE3, MSI2, RAB11FIP4, LBP, C10orf53, SCAMP1, RNF150, TACSTD2, C4orf17, ABHD1, AMMECR1, CYBRD1, CPVL, ART3, PNPLA6, ARL1, AGPAT2, DLK1, CD82, NOX4, HNRNPA1, RAB22A, CDK6, TMEM51, FGFR3, PAFAH1B2, EIF5A2, PPP3CA, TIMELESS, HRCT1, PBX4, AMD1, ABL1, LSM14B, HDC, ARPP19, RPL34, SFRP5, QPCT, PIP4K2A, CTSF, ARL4D, NKD1, ITGB1BP1, PLCB3, PPP2CB, NPL, LTBP2, PROK2, DPEP3

Column: 41586_2025_9113_MOESM5_ESM.xlsx-Fig_S4c-f-Tissue
Genes (40): SPAG4, IRX1, PGLYRP1, NOTCH4, APOBEC2, ALDH3A1, CFAP184, NFKBIZ, NRN1, EGFL6, GCHFR, CD36, SPP1, NMT2, IDI1, SLC16A7, CLIC3, PFN2, RAMP1, CALML4, PLAC8, DPYD, PDZK1IP1, DPEP1, CYTL1, CST6, ACSL1, MED31, ALOX15, HBEGF, DKK2, ZFYVE1, PVALB, VPREB3, UCHL1, S100A13, IL18BP, LGALS2, HSPA2, PTMA

Column: 41586_2025_9113_MOESM6_ESM.xlsx-Fig_2b-Unnamed_0
Genes (17): UMOD, SLC17A3, GPX3, SLC7A13, SLC12A1, CUBN, SLC5A12, CLDN16, SLC5A2, AQP1, ELF5, CALB1, SPP1, SLC12A3, PPP1R1A, SLC13A3, AQP2

Column: 41586_2025_9113_MOESM6_ESM.xlsx-Fig_2c-Unnamed_0
Genes (14): PLVAP, GJA5, CLDN5, SOX17, CXCL12, BMX, ACKR1, SCIN, AQP1, CA4, VCAM1, SEMA3G, NR2F2, SLC14A1

Column: 41586_2025_9113_MOESM6_ESM.xlsx-Fig_2d-Unnamed_0
Genes (39): OVOL2, TEKT1, GAPDHS, SALL4, RHOXF1, OAZ3, NME8, TSSK1B, CCNA1, HORMAD1, TDRD5, SPAG6, SYCP1, AZIN2, TEX101, TBPL1, SYCP2, PIWIL2, SOHLH1, ACR, ACRV1, ID4, OVOL1, PIWIL1, SPO11, PGK2, TNP1, SYCE1, PRM1, UCHL1, DDX4, CCNA2, STRA8, TJP3, ZBTB16, GFRA1, TXNDC2, PIWIL4, SYCP3

Column: 41586_2025_9113_MOESM6_ESM.xlsx-Fig_2e-Unnamed_0
Genes (32): APOE, CD38, CSF3R, MARCO, GYPA, MS4A3, STMN1, AHSP, S100A8, FLT3, CD34, MCM5, TOP2A, C1QA, MSR1, S100A10, CAMP, VCAN, MRC1, LTF, MYB, CSF1R, XPO7, ALPL, KIT, MKI67, MMP9, AZU1, IRF8, ELANE, ALAS2, MPO

Column: 41586_2025_9113_MOESM9_ESM.xlsx-Fig_5i-Tissue
Genes (20): PLCB3, PIGR, MYL1, TIMP3, SFRP5, C10orf53, HNRNPA1, LAMP3, CSRP3, CPN2, NKD1, C5orf52, USE1, PCK2, GFRA1, HDC, CORO1A, CA3, TMEM100, S100A14

Column: 41586_2025_9113_MOESM10_ESM.xlsx-Fig_E2a-Unnamed_0
Genes (26): CLDN3, SLC22A12, SLC16A9, SLC5A10, ENPEP, ATP1A1, SPP1, LRP2, HAO2, CCL15, KHK, TMSB10, WFDC2, AQP1, SYTL2, SCNN1A, BCAM, KNG1, SLC34A1, APOC3, TSPAN8, CST6, MYO15B, SLC1A1, CD9, SMIM24

Column: 41586_2025_9113_MOESM10_ESM.xlsx-Fig_E2b-Unnamed_0
Genes (23): MECOM, IGFBP5, VIM, GNG7, PRSS23, GSN, AQP1, SELENOP, IGF2, SEMA3G, GJA4, SCIN, PBDC1, DAPL1, BCAM, SOX17, PTN, CLDN5, FKBP11, CD74, EDN1, ADAMTS6, SLC14A1

Column: 41586_2025_9113_MOESM10_ESM.xlsx-Fig_E2c-Unnamed_0
Genes (19): SLC22A14, AKIRIN1, TRIM59, RNF168, SLC35D1, LRRIQ4, EIF5A2, BBX, EIF4G1, RBM7, TMEM269, RPL14, NUF2, HOOK1, EIF4A2, RPA2, MIER1, PPM1J, RPL11

Column: 41586_2025_9113_MOESM10_ESM.xlsx-Fig_E2d_neu-Unnamed_0
Genes (21): CFD, BPI, CAPG, UBE2C, IL1R2, FTH1, SRGN, S100A12, S100A4, GPX1, PGLYRP1, CHIT1, MMP9, CAMP, CSF3R, SAT1, CD68, CD14, PRTN3, SOD2, CSTB

Column: 41586_2025_9113_MOESM10_ESM.xlsx-Fig_E2d_mono-Unnamed_0
Genes (25): BEX4, PLPPR3, PGLYRP1, MLLT3, CLEC11A, PIMREG, S100A10, S100A4, EGFL7, TFPI, TMSB15B, CTSZ, MS4A3, S100A12, CSTB, CMA1, GYPC, FTH1, CFD, HSP90AB1, IFI30, H1-5, CD81, UBE2C, CST3

Column: 41586_2025_9113_MOESM10_ESM.xlsx-Fig_E2d_ery-Unnamed_0
Genes (22): GPX1, UBAC1, DECR1, TENT5C, SOD1, CD38, BNIP3L, HSP90AB1, UROD, KLF1, RARRES2, AHSP, IMPDH2, PTMS, BEX4, RUNDC3A, NME4, SOD2, ABCB10, NPL, ABCB4, ACKR1

Column: 41586_2025_9113_MOESM11_ESM.xlsx-Fig_E3d-Unnamed_0
Genes (41): JUNB, SOCS3, NR1I3, HSP90B1, NDUFV2, ASS1, FOSB, F2, APOA5, HSPA8, CPS1, AGT, FOS, ARG1, IGFBP2, GLUL, JUN, HAL, ASGR1, ZFP36, ACADL, LCAT, ALB, JUND, CYP2E1, PSMA2, IGFALS, SPP1, TBX3, CYP1A2, UBE2D3, SOX9, IGF1, HSPB1, SDS, CPN2, EGR1, FURIN, PCK1, SERPINA11, APOE

Column: 41586_2025_9113_MOESM13_ESM.xlsx-Fig_E5j-Tissue
Genes (21): EGFL7, PHACTR1, CDCA3, BUB1, VRK1, NARF, ARHGAP15, FOXM1, TTK, ACAP1, CCNB1, PLD6, BRCA1, HEMGN, DEPDC1B, CEP55, DBF4, ASB9, NUDT1, MKI67, GINS2

Column: 41586_2025_9113_MOESM14_ESM.xlsx-Fig_E7c-Unnamed_0
Genes (44): STRA8, TSSK6, TP53TG5, BRDT, PIWIL4, GFRA1, FMR1, ID4, CHD5, PRSS37, NME8, SPATA3, TEX101, PIWIL2, ZBTB16, SYCP1, PHOSPHO1, OVOL1, OAZ3, TJP3, PHOSPHO2, PRM2, HORMAD1, CCNA2, ACR, CCNA1, PIWIL1, ACRV1, CRABP1, NANOS3, ARMC1, SPACA1, UCHL1, GAPDHS, SALL4, MYBL1, TBPL1, L1TD1, DDX4, TNP2, TEKT1, SYCP2, TDRD5, FSCN3

Column: 41586_2025_9113_MOESM14_ESM.xlsx-Fig_E7d-Unnamed_0
Genes (63): ITSN2, OLFML2B, KHDRBS1, AKAP7, MYBL1, YME1L1, NEFH, SDC2, NFKBIA, PSMD10, HEBP2, PRSS55, RASGEF1A, MORN2, PHOSPHO1, PON2, CA2, TCERG1, AKAP11, TSSK4, MBD1, CCIN, FSCN3, N4BP2, CCDC34, EPB41L3, SPATC1, ARL13B, ACRV1, SALL4, KTN1, SH3KBP1, YPEL2, L1TD1, SRBD1, API5, NFE2L2, SPAG16, TMCO1, EHBP1, HADHA, LRIG1, TMEM18, PIWIL4, AGAP1, CCNY, FMR1NB, GFPT1, SAMD4A, CDV3, NME8, WDR13, SPACA1, STX7, CATSPER3, HIP1, MRPL44, PHOSPHO2, PUS7, BZW1, DLL3, SLC26A8, RBFOX3

Column: 41586_2025_9113_MOESM15_ESM.xlsx-Fig_E8g-Unnamed_0
Genes (25): ARG1, MKI67, TYROBP, CAMP, MCM5, STMN1, ALPL, MS4A3, MME, MYC, MMP9, CCNA2, CD34, CD14, MYB, CSF3R, CD38, CEBPE, KIT, ELANE, TOP2A, VCAM1, LTF, FLT3, MPO

Column: 41586_2025_9113_MOESM15_ESM.xlsx-Fig_E8h-Unnamed_0
Genes (29): MYC, CD38, C1QB, CD68, C1QA, IRF8, MCM5, MSR1, KIT, AHNAK, ELANE, MRC1, MPO, CD34, TOP2A, CD14, CCNA2, MARCO, NR1H3, S100A10, FLT3, CSF1R, LPL, MYB, VCAN, STMN1, MKI67, MS4A3, APOE

Column: 41586_2025_9113_MOESM15_ESM.xlsx-Fig_E8i-Unnamed_0
Genes (26): GP1BB, ITGA2B, CD38, FLT3, MYC, MPL, KIT, STMN1, XPO7, TOP2A, MKI67, SELP, CD34, TFRC, ALAS2, GYPA, GATA1, CCNA2, MYB, MCM5, PF4, MYL9, GP1BA, VWF, GP9, SOD1

Column: 41586_2025_9113_MOESM15_ESM.xlsx-Fig_E8j-Unnamed_0
Genes (21): VASP, BAZ1A, YPEL3, MPO, MYC, GLIPR2, CD34, CD81, ALPL, KIF11, STMN1, MMP8, EEF1B2, RETN, CDA, MKI67, ECE1, CCT3, OSCAR, CD14, HMGN1

Column: 41586_2025_9113_MOESM16_ESM.xlsx-Fig_E9b-Unnamed_0
Genes (116): PPP1R18, SMPX, TCF15, TNMD, C22orf23, ITGA7, LHX6, TBX5, PFN1, DLL4, MS4A1, CR2, WFDC2, LDLRAD1, TSPO2, CAV1, LCK, MAPK15, RASIP1, MYL9, C11orf65, EDNRB, RAB25, SH2D2A, RNASE6, CD5L, ANGPTL7, TMEM100, KLF4, TKT, LAMP3, DDX4, ITGA3, ACTL9, CD40LG, FGD5, HMBS, PPP1CA, ACTA1, SPMIP3, HOXB5, SPMIP4, SOX17, CFAP90, BCAM, COL13A1, CORO1A, C11orf16, MS4A2, BRDT, KCNK3, LMOD1, PODN, ZC3H11D, GATA2, CILP, PGAM2, RELN, TCF21, C6orf163, ASZ1, NFE2, CTTN, MKI67, ANXA5, FAM162B, MFAP4, C10orf90, TMEM212, VIM, SPMIP6, IGFALS, CALD1, VSNL1, CPN2, SOHLH1, SPMIP5, GATA1, NKX2-1, CD79B, EBF2, RAC2, HOATZ, PDGFRB, CD3E, TMEM88, PRC1, TRPC6, TIMP3, C11orf71, C16orf78, BOLL, SOX9, LIAT1, IL2RB, PALMD, SFTPB, GJA5, WDR64, CSF1R, CA4, ACTA2, CRIP2, SPAG17, SLC5A1, FERMT3, HIGD1B, MASP2, TNFRSF17, COL1A1, CCDC39, MYL1, PODXL, SERPINC1, LDB2, ZAP70
